Source: Rummagene, which extracts columns of genes from supplementary tables. Genes are given as human symbols even where the study used another organism, and not in the table's order.

Genes (20): BBS7 TSC2 TSHR BCL11A PLOD1 WDR45 CCN6 KMT2B SHANK3 FGFR3 KMT2C CIC AGA SGCA NALCN STXBP1 EZH2 ERCC5 SCN1A TRAPPC6B
Column: main.nxml--Genes
Caption: in two different genes (KMT2C; OMIM#617768 and GNAO1; OMIM #617493) associated with those disorders (**Table 1**)  Diagnostic and likely diagnostic CES cases with clinical indications and details of variants identifiedERCC5NALCNTSHRTRAPPC6BBBS7TSC2BCL11AFGFR3deletion chromosome 9q34.3 (Kleefstra Syndrome)SCN1ASTXBP1CICSHANK3PLOD1WDR45EZH2KMT2CSGCAWISP3KMT2BAGA

Paper: PMC7200174
